Gene lists read by software from the paper's tables and supplementary files (Rummagene). Names were converted to human gene symbols, whatever the organism studied; row order is not kept.

Genes (16): PPARGC1A, RHEB, BNIP3, CRLF2, TCF4, FABP5, NOTCH1, MFN2, TOLLIP, KLF2, HCFC1, CSNK2A1, BCL2L11, OGT, NRG1, BDNF
Column: main.pdf-4-Gene_name; mmc1.docx-5-Gene_name; mmc1.docx-6-Gene_name
Caption: Supplementary materials

Genes (12): FAM120A, SUN2, ABCA6, EEF1A1, ADGRG7, MS4A4A, AGK, CELF6, DDX41, IL9, GMEB2, F2RL1
Column: main.pdf-5-Additional

Genes (15): TOLLIP, FABP5, HCFC1, TCF4, RHEB, KLF2, CSNK2A1, PPARGC1A, BCL2L11, NOTCH1, BNIP3, MFN2, OGT, NRG1, CRLF2
Column: main.nxml--Gene_name
Caption: one of the 15 candidates together with one of six additional proteins (listed in **Table 6**)  The 33 combinatorial biomarker pairs that distinguish late-infantile MLD from juvenile MLD in the T-lymphocyte patient data set. The table shows the 15 biomarker candidates identified in the mathematical modeling, their corresponding gene name, and which additional proteins were found to make up the combinatorial pairBCL2L11BNIP3CRLF2CSNK2A1FABP5HCFC1KLF2MFN2NOTCH1NRG1OGTPPARGC1ARHEBTCF4TOLLIP

Paper: PMC10233284
